Gene lists read by software from the paper's tables and supplementary files (Rummagene). Names were converted to human gene symbols, whatever the organism studied; row order is not kept.

Genes (100): ACSL1, ADM, ANPEP, ANXA1, APOA1, BEX1, CA12, CCL20, CDH2, CDH3, CDR2L, CFH, CHI3L1, CLDN10, CLEC2B, COL9A2, CP, CXCL1, CXCL2, DDIT4, DHRS3, DSE, ERBB4, FMOD, FXYD5, GABRE, GBP1, GJA1, GPNMB, GPRC5A, GRAMD2B, GSTM3, GUCY1A1, HEY2, HOXD1, HP, HTR3A, ID4, IER3, IFI30, IFIT2, IFIT3, IL11RA, KLK6, KLK7, KLK8, KRT23, KRT6A, LCN2, LY6E, LY86, MAFF, MMD, MS4A4A, MSX1, MT1E, MT1X, MUC1, NNMT, NOX4, NQO1, NT5E, OAS1, OASL, PLEKHF2, PLOD2, PODXL, PTH2R, QPCT, RAB38, RGS1, RNASE1, RNASE6, RSAD2, RUNX3, S100A2, S100A8, S100A9, SCG5, SERPINA3, SFN, SLC34A2, SNX10, SOD2, SOSTDC1, ST3GAL1, TAPBPL, TDO2, TFPI2, TMEM158, TMPRSS4, TNC, TNFAIP2, TPBG, TRIM22, TSPAN8, TUBA4A, VSIG4, VTCN1, ZFP36
Column: Table_2.XLSX-Ovarian_cancer-Genes
Caption: based on targetScan, and/or PITA predictions (Kertesz et al., 2007; Agarwal et al., 2015; **Supplementary Table 2**)  The weights of canonical variates (xlsx)  Click here for additional data file

Genes (202): ABCA6, ABCA8, ABI3BP, ACACB, ACKR1, ADAMTS1, ADH1B, ADIPOQ, AKAP12, AKR1C1, AKR1C2, ALDH1A1, ANGPTL2, ANXA1, AOC3, AQP1, ASF1B, AURKA, BIRC5, BOC, BTNL9, BUB1, BUB1B, C7, CAV1, CAV2, CAVIN1, CAVIN2, CBX7, CCDC3, CCDC69, CCL14, CCNB1, CCNB2, CD36, CDCA8, CDK1, CDKN1C, CDKN3, CDO1, CELF2, CENPF, CEP55, CES1, CFD, CHRDL1, CIDEC, CKS2, CLDN11, CLDN5, CLEC3B, CLMP, CNN1, COX7A1, CPED1, CRYAB, CXCL12, CYYR1, DDR2, DEPP1, DMD, DPT, DST, DTL, DUSP1, ECM2, ECRG4, ECSCR, EGR1, EMCN, EMP1, ENPP2, FABP4, FBLN5, FGF1, FHL1, FMO2, FOSB, FOXM1, FXYD1, G0S2, GALNT15, GHR, GNAI1, GPC3, GPD1, GPX3, GSN, GYG2, GYPC, HBA1, HBA2, HBB, HMGB3, HMMR, HSPB6, IGF1, IGFBP6, IGSF10, IL33, ISM1, ITIH5, ITM2A, KIF11, KIF20A, KIF4A, KLF2, KLF4, LAMA2, LEPR, LIFR, LIPE, LMNB1, LMOD1, LPL, LTBP4, MAMDC2, MAOA, MATN2, MEDAG, MEOX1, MEOX2, MFAP4, MME, MRAS, MSRB3, MT1M, MTURN, MYH11, NDN, NEK2, NRN1, NTRK2, NUF2, NUSAP1, OGN, PALMD, PCLAF, PCOLCE2, PDGFD, PDK4, PDZD2, PER1, PGM5, PI16, PKMYT1, PLAC9, PLIN1, PLIN4, PLK1, PLSCR4, PPARG, PPP1R1A, PRC1, PRELP, PROS1, PTGIS, PTTG1, PYCR1, RACGAP1, RASIP1, RBP4, RECK, RRM2, S100B, S1PR1, SAA1, SAA2, SELP, SEMA3G, SH3BGRL2, SLIT3, SOD3, SORBS1, SPARCL1, SPRY1, SPRY2, SRPX, SSPN, SVEP1, SYNM, SYNPO2, TACC1, TF, TFPI, TGFBR2, TGFBR3, TIMP4, TK1, TNS1, TNXB, TOP2A, TPX2, TSPAN7, TXNIP, UBE2C, UBE2T, UHRF1, VWF, WASF3, ZFP36, ZWINT
Column: Table_2.XLSX-Breast_carcinoma-Genes
Caption: based on targetScan, and/or PITA predictions (Kertesz et al., 2007; Agarwal et al., 2015; **Supplementary Table 2**)  The weights of canonical variates (xlsx)  Click here for additional data file

Paper: PMC8341864
